Source: Rummagene, which extracts columns of genes from supplementary tables. Genes are given as human symbols even where the study used another organism, and not in the table's order.

Genes (31): ADAMTS1, AHSG, APOL1, CALCOCO2, CELSR1, CERS4, CHD2, CLASP2, COQ9, CTNNB1, CXCL10, DIRAS1, EFNA2, ERLIN2, FBXO40, FBXO6, FHIT, GPR162, GYG1, NF1, NREP, P4HB, POLR2E, PRKCH, RHOG, ST3GAL6, TCF20, TGM6, TPP1, XRCC4, ZNF211
Column: 41593_2022_1161_MOESM2_ESM.xlsx-Table_S3-Unnamed_87

Genes (31): AHSP, CA8, CCSAP, CIAO1, CLEC2L, CLN3, DDX5, FAHD2A, FANCI, FEZF2, GBP6, GIT1, HTR2A, KMT5B, LPAR2, NAGLU, NCDN, PEX13, PPIA, PRKCQ, PTGDR, PTGER4, RBP4, RDX, SET, SLC26A8, SVIL, TCF3, TCF4, TNPO2, TYRP1
Column: 41593_2022_1161_MOESM2_ESM.xlsx-Table_S3-Unnamed_88

Genes (30): ADNP, AIF1, BATF, CAPRIN1, CLN5, CRACDL, CST9, DNAH5, FHIT, GCN1, GRIA1, KANSL1, MAT1A, NRG3, OPN3, PSME3IP1, PTP4A3, PTPN2, RANGAP1, SLCO1B3, SMAP2, SOX4, TCF7L2, TIMM17B, TLR5, TMEM121B, TMEM67, WASL, ZBP1, ZNF768
Column: 41593_2022_1161_MOESM2_ESM.xlsx-Table_S3-Unnamed_89

Genes (29): AIFM1, CAVIN1, CD163L1, CLN6, CSRP1, CYP2J2, DAB2, DDAH2, DPH1, FMR1, GNAS, GRIA2, LARP7, LMOD1, MED13L, MEGF11, NGEF, NPC1, OSTN, PDCD6, PXN, RAB11FIP5, RAD21, RNFT2, SGSH, SLC17A9, SLC38A6, TCF4, TEK
Column: 41593_2022_1161_MOESM2_ESM.xlsx-Table_S3-Unnamed_90

Genes (30): AK2, ANKRD35, ASXL3, BCORL1, CASK, CLN8, DAG1, FOXP1, GFM1, GRAMD1B, GRIA4, GTF2A1L, KCNK9, KDM4C, MPPE1, NCKAP1, PAX5, POM121, PPM1J, RGS14, RXYLT1, SCN4B, SLC38A7, SSR2, TENM1, TLK2, TRIM38, UBE3A, VPS9D1, ZBP1
Column: 41593_2022_1161_MOESM2_ESM.xlsx-Table_S3-Unnamed_91

Genes (29): ADGRF4, AK5, APLNR, AQP11, AQP9, ARHGAP20, COX10, CSTF2T, DCAF4, FOXP2, GRAMD1B, IL4R, JAM3, KYNU, LAMB2, MICALL1, PLXNA3, RALGAPA1, RFC5, RMI2, SCN1A, SEMA4B, SETBP1, SLC1A1, TM9SF4, TMC7, TRAPPC9, TUBA8, VPS13B
Column: 41593_2022_1161_MOESM2_ESM.xlsx-Table_S3-Unnamed_92

Genes (28): AKAP7, BBS4, BMP6, BRSK2, CFDP1, CPS1, DENND5A, DTD2, FBXO9, FRK, GARNL3, HAX1, HERC6, HRAS, IFI16, KARS1, LRRTM1, MICALL2, MTOR, PAFAH1B1, PRF1, PYROXD2, RECQL4, RNASET2, SHH, SMAD4, SUOX, TRAF7
Column: 41593_2022_1161_MOESM2_ESM.xlsx-Table_S3-Unnamed_93

Genes (27): ABCG4, ADRA2B, AKR1C2, ARB2A, CDC25B, CFAP65, CLK4, CYP21A2, DENR, DOCK2, FGD1, GABRA4, GRIN2D, HMGB2, KDM5C, MYH10, NUB1, OXTR, PCNT, PDE6B, PSMB4, RAP1GAP2, SEMA3G, ST3GAL5, TCF4, TRIM23, VLDLR
Column: 41593_2022_1161_MOESM2_ESM.xlsx-Table_S3-Unnamed_94

Genes (27): AKR1C3, BUB1B, CD47, CD63, DPP3, GABRB3, GAMT, GRIN2B, HEATR5B, HMGB2, HNRNPDL, LAP3, NOS2, PACSIN1, PAPOLA, PCDHGA2, PITX1, PM20D1, RAE1, SHANK2, SLC1A1, STOML3, STXBP5, TMEM140, TPM2, TRIP12, UNC13C
Column: 41593_2022_1161_MOESM2_ESM.xlsx-Table_S3-Unnamed_95

Genes (28): ABCC10, AKT1, AMIGO3, BCS1L, CLEC14A, CREBBP, DNAJA1, DUSP15, EDAR, GALNT13, GRIN2A, HUWE1, IMPACT, ITGAX, LILRB4, MEF2C, MYL12A, NFIX, NT5DC3, PGAM2, PIGO, SHANK3, SLC19A2, SNAP29, SRCAP, TOP1, UBR1, VPS11
Column: 41593_2022_1161_MOESM2_ESM.xlsx-Table_S3-Unnamed_96

Genes (29): ALAS1, AXL, BUB1, CARD19, CC2D1A, DTX3L, DUSP3, EXOSC3, FBXO7, GET1, GLO1, GRM1, GTF2I, MEF2C, NONO, NRXN2, OFD1, PRRC2A, RAB20, RNF220, RNF31, RTEL1, TBX1, TGFBR3, USP10, VEZF1, YAP1, ZFYVE28, ZNF334
Column: 41593_2022_1161_MOESM2_ESM.xlsx-Table_S3-Unnamed_97

Genes (26): ADA, AKAP13, ALDH18A1, CPNE1, CYP27A1, EIF5, ELK1, FCGR3B, GNB1L, GRIN2B, GRM2, HEATR5A, IL1B, IQGAP2, PIK3R2, PRKCB, PRRC2B, RPS6KA3, RTKN2, SLC38A5, TDRD7, TGFBR1, TRAK1, WAC, ZNF516, ZNF641
Column: 41593_2022_1161_MOESM2_ESM.xlsx-Table_S3-Unnamed_98

Genes (29): ADK, ALDH1A3, BAG6, CD247, CHRNG, CIMAP1B, DBT, DMPK, DUSP2, FAM13B, FKTN, FOXP1, GABRB1, GBP5, GPC6, GRM3, HAVCR2, HSD17B12, MINDY2, MMD, MTOR, RASGRP1, S1PR5, SLC25A15, UBN2, WDR25, ZMYND8, ZNF397, ZNF83
Column: 41593_2022_1161_MOESM2_ESM.xlsx-Table_S3-Unnamed_99

Genes (27): ALDH1L1, ANKRD44, BRAT1, CNOT11, CXXC1, DCX, FAT1, GJC2, GPX1, GRM4, GSE1, HMGXB3, ITGA10, KDM6B, LYRM7, MKKS, PCDH9, RARG, SATB2, SERP1, SLC38A10, STARD8, TRAFD1, TRIM32, VASN, WNT8A, ZNF831
Column: 41593_2022_1161_MOESM2_ESM.xlsx-Table_S3-Unnamed_100

Genes (26): ADNP, ALDH4A1, ATP7A, BST2, CAPN12, CAPN5, CDK5RAP2, CTBP1, CYB5R3, CYC1, DCANP1, ENTPD1, EVC2, FGF22, GFI1, GPAM, GRID2, GRM5, IQSEC2, KCND2, LYSMD2, NCKAP1, OVGP1, SHISA5, SLC16A6, TENM4
Column: 41593_2022_1161_MOESM2_ESM.xlsx-Table_S3-Unnamed_101

Genes (24): ALDH18A1, ALDH5A1, ARNT2, ATP5F1A, CIRBP, DKC1, EEF1A2, EPSTI1, FN1, GDI1, GRIK2, GRM6, IQSEC3, LYST, METTL22, MX1, NDE1, PRKAB2, RFX2, SERINC4, SLC16A1, SLC22A5, SPTAN1, ZNF229
Column: 41593_2022_1161_MOESM2_ESM.xlsx-Table_S3-Unnamed_102

Genes (26): ADNP, AKT3, ALDH7A1, AOC3, CACNA1E, DCAF6, DEPDC5, DLD, EME2, GAK, GDI1, GNRH1, GRIN2A, GRM7, IFIT3, KCNT1, LMBR1L, MX2, NRF1, SLC22A5, SLC61A1, STAB1, UBQLN1, UBTD1, VPS35L, ZNF7
Column: 41593_2022_1161_MOESM2_ESM.xlsx-Table_S3-Unnamed_103

Genes (27): ALOX12B, ALPL, AP2A2, ARNT, DMPK, DYRK1A, FASTKD5, FOSL2, FTL, GLDC, GNRHR, GRIN2B, GRM8, GTF2IRD1, INPP5E, JAK1, PDCD2, PER1, PLSCR1, RESP18, SAMD5, SERPINF1, SLC22A5, SLC22A9, TRIP12, URGCP, VWC2
Column: 41593_2022_1161_MOESM2_ESM.xlsx-Table_S3-Unnamed_104

Genes (27): ADCY2, ALOX5AP, ASCL1, BUB3, CAPN2, CHRNA4, COL3A1, DNMT3B, EMC1, F8A3, GIGYF2, GPRIN3, GRIP1, MAN1B1, MTHFR, MYO1F, PRODH, RASL12, ROCK1, SETD2, SHC4, SLC35E2B, SP100, SRGAP1, SSTR3, TBL1XR1, YIPF5
Column: 41593_2022_1161_MOESM2_ESM.xlsx-Table_S3-Unnamed_105

Genes (26): ADSL, ALPK1, BLTP2, CARS2, CBLN2, DBH, DPAGT1, EZH2, GLRX3, GRAP2, GSTM1, IQCE, ITPRIP, L1CAM, LSM4, MACROD1, MLEC, OTOS, PAOX, RAB18, ROCK2, SMAD3, VPS13A, XPR1, ZFYVE28, ZSCAN20
Column: 41593_2022_1161_MOESM2_ESM.xlsx-Table_S3-Unnamed_106

Genes (24): ALPL, BRMS1L, DGCR2, DOP1B, DPM1, EPHA4, ERCC6, FAAH, GPR6, GTF2I, JMJD1C, L3MBTL2, MPDU1, NUP210, PPP1R3B, PRSS23, RUBCN, SCRN1, SHANK3, SLCO1C1, SLIT2, STAT5A, VPS26C, ZNF365
Column: 41593_2022_1161_MOESM2_ESM.xlsx-Table_S3-Unnamed_107

Genes (26): AFG3L2, ALS2CL, BLTP2, BTN3A3, CASS4, CEP170B, CSF2RA, CUX1, CXCR6, DPYS, GADD45G, HDAC4, KCNMA1, KIFBP, LAMA2, NLGN4X, PDGFRB, PHF11, S100A9, SERPINE1, SETD1A, SMARCD3, STMN3, TCTN2, TSPAN4, UBE4A
Column: 41593_2022_1161_MOESM2_ESM.xlsx-Table_S3-Unnamed_108

Genes (26): ADK, AMBP, AREL1, ATN1, CD86, CYSTM1, DEAF1, ESS2, FHL1, HEPACAM, IFIT2, INPP5A, KCNS1, LMTK2, MID1, NMNAT1, PEX7, PLXDC1, PREPL, RFX2, RPS6KA3, SLC75A1, SULT1A1, TCTN1, TMEM86A, TNFSF13
Column: 41593_2022_1161_MOESM2_ESM.xlsx-Table_S3-Unnamed_109

Genes (26): AMPH, AP1S2, ATP6V0A2, CECR2, CNTNAP2, COX7A1, DUOX2, EDEM2, HLA-A, IDH1, IRAK3, KAT6B, KCNK1, KIAA1549, LPP, LY6G6F, MARF1, NF1, NMNAT2, OPTN, POU6F1, RAB32, SCN2A, SECTM1, SLC7A3, SYNGR1
Column: 41593_2022_1161_MOESM2_ESM.xlsx-Table_S3-Unnamed_110

Genes (27): AMT, CCAR2, CCDC30, CCDC92, CNTNAP1, CUL4B, DMD, EIF2AK3, HLA-B, HMGN1, INPP5D, MRPL53, NHS, OFD1, OR8S1, PDCD6, PDPK1, PLA2G12B, POLR3A, PSMB9, RAP2B, SELPLG, SLC25A11, SLIT3, SMARCE1, TDRKH, TRIL
Column: 41593_2022_1161_MOESM2_ESM.xlsx-Table_S3-Unnamed_111

Genes (26): AMY1C, BACC1, CDKL5, CLU, DDX1, EMX2, FMOD, FUCA1, FZD9, GBP2, HOXA1, JUN, KIF11, KIRREL3, MAK16, MAP3K6, MRE11, NMNAT3, OSBPL7, OSTM1, PLEKHO2, POMGNT2, SLC6A8, TMEM179B, TNFSF15, UBE2D3
Column: 41593_2022_1161_MOESM2_ESM.xlsx-Table_S3-Unnamed_112

Genes (26): AMY2B, DLX1, E2F4, EHMT1, ERCC2, FCHSD1, FKBP14, HRAS, KCNQ1, KRTAP9-3, MTCL1, PAG1, PTCHD1, RABL6, RHOBTB3, SDHC, SLIT1, SOX5, SRGAP2, SSBP3, STXBP3, SYNGAP1, TCTN3, TNFAIP3, ZC3H4, ZMIZ1
Column: 41593_2022_1161_MOESM2_ESM.xlsx-Table_S3-Unnamed_113

Genes (27): ANAPC13, AP3B2, ARX, CERKL, CYP1B1, ERCC3, FAT4, FYCO1, GPRIN3, HS3ST5, LY6G6F, MBD5, MEF2A, MYLK, NOG, OR3A2, PACS1, PHOX2B, RBM6, SMC3, SOX4, TCF20, TMEM44, TRAFD1, TXNIP, WASF3, ZSWIM8
Column: 41593_2022_1161_MOESM2_ESM.xlsx-Table_S3-Unnamed_114

Genes (26): ADCYAP1, AK9, ANAPC4, APOBEC3C, CD58, EIF4E, ERCC5, FAM193B, FEZ1, GADD45B, HSD11B1, ICE1, IL1RAPL1, LIN7A, LOX, LOXL1, MACC1, MEF2B, NREP, NUP155, SHOC2, SMTN, TBC1D14, TSC1, TSPAN14, VPS13B
Column: 41593_2022_1161_MOESM2_ESM.xlsx-Table_S3-Unnamed_115

Genes (26): ADSL, ANAPC7, BRS3, DMD, ERCC3, ERCC6, HPSE, HTR1B, MANSC1, MED9, MEF2C, NFKB2, NLRC5, NSUN2, RSPH9, RSRC1, SERPING1, SETD2, SLC25A22, SNRNP35, SPTLC1, TJP3, WNT3, YLPM1, ZFP36L2, ZMYM3
Column: 41593_2022_1161_MOESM2_ESM.xlsx-Table_S3-Unnamed_116

Genes (25): ACSL4, ANGPT2, ATP2B2, BLTP1, BMAL1, C1orf185, CAPRIN1, CDKL5, CEP41, DPH2, EGR4, HTR3A, MEF2C, MEF2D, OTC, PAX6, PTCHD1, RABEPK, SASS6, SH2D1B, SH3BGRL2, SMPD1, TRPV2, ZMIZ1, ZNF215
Column: 41593_2022_1161_MOESM2_ESM.xlsx-Table_S3-Unnamed_117

Genes (26): AGFG2, ANGPTL4, ARID1B, CASK, CCSER2, COL8A1, CSF2, CTDNEP1, FANCA, FCGBP, FLI1, GRIA3, HTR3C, IP6K1, KCTD10, LRP3, LY6E, LZTS1, METTL14, NMT1, ROM1, SLC25A38, SLC35C1, TMEM216, WNT4, ZNF831
Column: 41593_2022_1161_MOESM2_ESM.xlsx-Table_S3-Unnamed_118

Genes (25): AFF2, ANK1, BLTP1, CANX, CHN1, DAW1, DGCR8, EPB41L3, FAM124B, FANCC, FKBP5, GAL3ST4, HADHA, HESX1, ICA1, KBTBD11, KCND3, MAOA, MICAL2, PHF21A, PML, RALGAPB, RALGDS, RGS10, USP33
Column: 41593_2022_1161_MOESM2_ESM.xlsx-Table_S3-Unnamed_119

Genes (24): ANK2, ARFGEF3, EIF4E2, FAM8A1, FBN1, FLNA, FMR1, GNAO1, HNRNPA1L2, IL1R2, IMPDH1, IQSEC2, IRF3, MRTFB, NDP, NEDD4L, PNPT1, PTH2R, RBSN, SIN3B, SLC29A1, TCF7L2, TMEM138, TMEM179
Column: 41593_2022_1161_MOESM2_ESM.xlsx-Table_S3-Unnamed_120

Genes (24): ANK3, BATF2, C2, CABP1, CEP104, CLEC7A, CREBBP, DDHD1, FKBP15, FKTN, GOT2, IL1RAPL1, KDM6A, KMT2A, NLRP1, OSMR, PLCD1, PTPN11, SLC17A1, SLC25A5, SLC2A8, TAF1, TMEM216, ZNF544
Column: 41593_2022_1161_MOESM2_ESM.xlsx-Table_S3-Unnamed_121

Genes (23): ANKDD1A, ANKRD13B, BBS1, CACHD1, CCDC39, CSPG4, EMC1, FGD1, FKBP5, HMGN1, IL1RAPL2, IL3RA, IVNS1ABP, MAF, MAPKAPK2, MMRN2, NCKAP5, QPCT, RPL10, SLC52A3, SP110, SYN1, USF3
Column: 41593_2022_1161_MOESM2_ESM.xlsx-Table_S3-Unnamed_122

Genes (24): AKAP12, ALG8, ANKLE2, CETN1, DENND11, DSC2, FANCF, FGFR1, FRY, FTSJ1, GSTP1, INPP1, KCNA1, LYNX1, MOB4, PAXIP1, PPA2, PRKCB, RAB39B, SMG6, SPON1, TBL1X, WDR62, ZMYND11
Column: 41593_2022_1161_MOESM2_ESM.xlsx-Table_S3-Unnamed_123

Genes (25): AANAT, AGER, ALX1, ANKRA2, ATRX, ECD, FEZ1, FGFR2, HUWE1, ITGB3, KBTBD11, MACF1, MADD, MC4R, MED17, MPDZ, PQBP1, PSG2, PTBP3, PUS1, RDH13, SLC25A26, TNS1, USP7, ZNF496
Column: 41593_2022_1161_MOESM2_ESM.xlsx-Table_S3-Unnamed_124

Genes (25): AGTR2, ALG9, ANKRD12, ANKRD6, ATRX, CACNA1F, CACNA1I, CALCOCO2, CASP4, CAVIN4, DYNC1H1, EDNRA, EIF3L, FGFR3, KATNAL2, MAP7D1, MYCBP2, NR2F6, RAB33A, RAD21, RCN1, STAG1, TMIGD2, TTC39B, USP7
Column: 41593_2022_1161_MOESM2_ESM.xlsx-Table_S3-Unnamed_125

Genes (25): ABLIM2, ANKRD13A, ARHGEF6, ARL14EP, AVPI1, BMS1, C10orf105, CBL, DHX30, FH, GJA5, IPCEF1, JUND, KCNJ10, KDM5C, KIFC2, MDK, MRTFB, MYOF, NF1, P2RY6, PCDH19, PRDX6, RNF115, SPSB3
Column: 41593_2022_1161_MOESM2_ESM.xlsx-Table_S3-Unnamed_126

Genes (25): ADGRG1, ANKRD20A1, ARHGEF7, ARL4D, AVPI1, DUSP11, FAM131B, FKRP, HILPDA, HLA-DMB, IGFL2, IQSEC2, ITGAX, JAK2, KCNMA1, KIAA1958, MON2, MYB, NECTIN1, NISCH, PCDH19, PINX1, ROBO1, SERPING1, WDPCP
Column: 41593_2022_1161_MOESM2_ESM.xlsx-Table_S3-Unnamed_127

Genes (23): ACKR3, ARID5B, CACNA1H, CHD7, CRISPLD1, EDN3, FLNA, HBE1, HCFC1, HORMAD1, IRF1, ITGAX, KCTD13, KMT2D, LRRC17, LYPLAL1, MACF1, MPLKIP, MYCBP2, OBSL1, RBPJ, SMC1A, SNCA
Column: 41593_2022_1161_MOESM2_ESM.xlsx-Table_S3-Unnamed_128

Genes (25): ADCK1, AFF2, ANKRD29, APOL2, CACNA1C, CEACAM18, EHMT2, GNA13, HEXA, HIVEP1, HSD17B10, KHDRBS2, L1CAM, MAP4K1, MAZ, MICAL3, MT1X, NFATC2IP, OPHN1, OR8H1, RIMS1, SH3YL1, TUBA1A, UQCC2, ZNF33A
Column: 41593_2022_1161_MOESM2_ESM.xlsx-Table_S3-Unnamed_129

Genes (25): AHI1, ANKRD35, ANKRD55, ANO9, CACNA1H, CARD9, CASP1, CDK19, CNKSR1, DIP2B, FGF14, FRAS1, KAT6A, KIAA1586, KMT2A, NDUFAF6, PBX1, PCDHB16, PHF8, SAMD9, SLC39A4, SP140L, TRAP1, TWIST1, ZNF142
Column: 41593_2022_1161_MOESM2_ESM.xlsx-Table_S3-Unnamed_130

Genes (25): ALG8, ANKRD6, ARHGEF10, ASPNAT, CX3CR1, CYB5R4, DDX11, DNPEP, FGD1, FUCA1, GSS, HSDL2, HSH2D, LAMB1, LIMK2, NCOA6, OAS2, PER1, ROBO3, RPS9, SCARB2, SLC6A1, SLC9A6, SUOX, TUBB6
Column: 41593_2022_1161_MOESM2_ESM.xlsx-Table_S3-Unnamed_131

Genes (24): ANKRD7, CMKLR1, DDIT4, FAH, FARSB, GAPT, GNPTAB, GYPC, HABP4, IL17REL, KMT2E, LMX1B, MASP1, MSX2, NDST1, OPHN1, PAM16, PIAS1, PSMA6, QPRT, RECK, SGSH, SLC35C1, TBX1
Column: 41593_2022_1161_MOESM2_ESM.xlsx-Table_S3-Unnamed_132

Genes (25): ANKRD9, CACNA1A, CNN3, CSE1L, DIPK1B, G6PD, HDAC1, IGF1, KCNK10, LRFN5, LTC4S, MAP2K1, MED12, NSF, NUP54, PDK4, PIWIL4, RNF103, ROR2, SLC26A11, SPTBN2, SSTR4, TSPAN7, VANGL1, ZNF239
Column: 41593_2022_1161_MOESM2_ESM.xlsx-Table_S3-Unnamed_133

Genes (25): ANKS1A, ARIH2, BAHCC1, CMTM5, CPNE8, EPB42, GABBR2, GALE, HSPB7, KCNC3, LRP2, MAD1L1, MID1, NACAD, NLGN3, PLCD4, POLR3B, PTPRM, RRN3, SACS, SLC6A8, SMG6, TBC1D15, WNT2B, ZNF273
Column: 41593_2022_1161_MOESM2_ESM.xlsx-Table_S3-Unnamed_134

Genes (25): ACYP1, AGMAT, AGPAT2, ANO5, ATP6V0A2, BDNF, EN2, FAM168A, GALT, GSDME, HCAR2, LRRC1, MSANTD2, NDP, NEXMIF, NFIX, NWD1, PCOLCE2, POLR2A, RCC2, SEMA3F, SMCHD1, TGFBR1, VPS39, ZFP36
Column: 41593_2022_1161_MOESM2_ESM.xlsx-Table_S3-Unnamed_135

Genes (23): ALDH7A1, ANTXR1, ATRX, CPAP, EIF3B, FGF18, GAMT, HTR3B, IFT38, KAT6A, KCNB1, KCNC3, KCNJ1, KDM5C, LZTS2, NCKAP1, PCBP4, PDE1B, PIK3R5, PWWP2A, RNASE1, TET1, TSPAN32
Column: 41593_2022_1161_MOESM2_ESM.xlsx-Table_S3-Unnamed_136

Genes (25): ANXA1, ASGR2, CD274, CIT, CPLX2, FAIM2, FCSK, FHIT, GATM, HDAC8, INPP5B, KBTBD11, KCNIP3, KRAS, LIMK1, MACROD2, MLYCD, NDRG2, PCDH19, RARS2, REST, SLC25A15, SLC7A2, SNRNP70, TBC1D13
Column: 41593_2022_1161_MOESM2_ESM.xlsx-Table_S3-Unnamed_137

Genes (24): ACSL4, ANXA11, CELF4, CX3CR1, CYBRD1, DLG1, EPHB6, FAM219B, GAMT, GCDH, GPR6, HDAC8, IFT81, ITGB3, LAG3, MAOA, NDRG4, NPC2, NXPH2, OLFM4, POLR1E, PSMA4, RTF1, UTRN
Column: 41593_2022_1161_MOESM2_ESM.xlsx-Table_S3-Unnamed_138

Genes (25): ABLIM1, ADARB1, ANKRD6, ANXA2, BRAF, CDV3, CHGA, DCX, DHCR7, EPG5, ERCC5, GCH1, HECTD1, ITPKB, LYPD1, MAPK3, NHERF1, NHSL1, NME2, PARP9, PDSS1, PHB1, PLEKHH1, RTN4RL1, SNAP47
Column: 41593_2022_1161_MOESM2_ESM.xlsx-Table_S3-Unnamed_139

Genes (22): AHI1, ALG1, AOC3, CD5, CHRNA3, COL4A1, COLEC12, CYP4F11, DSCAM, EIF3J, JRKL, MARK1, MOGS, MT1X, NOMO1, NRG1, PAFAH1B1, PCSK7, SBF1, STXBP5L, UPF3B, ZBED1
Column: 41593_2022_1161_MOESM2_ESM.xlsx-Table_S3-Unnamed_140

Genes (24): ADAM12, AP2A2, AP4S1, AUTS2, BBC3, CAPZA1, CDK16, EIF5A2, GCSH, GRSF1, LAMP2, MBD1, MKKS, MYO1C, NTAN1, P2RX2, PAF1, PITX2, SCRIB, SRBD1, STAP2, TANC2, VWF, ZBTB20
Column: 41593_2022_1161_MOESM2_ESM.xlsx-Table_S3-Unnamed_141

Genes (25): AP3B2, C2CD4B, CDK17, DDX10, EGR3, FADS3, GDI1, GIMAP8, GRIA3, KCNE4, KMT2C, LRTM2, MBD3, MGAT2, NDUFS8, NSD1, PGLYRP1, PPP2R3C, RARS2, RYR2, SETD5, TAL1, TDP2, TMEM123, TRAF1
Column: 41593_2022_1161_MOESM2_ESM.xlsx-Table_S3-Unnamed_142

Genes (24): APAF1, ATF5, BIN2, CARD6, DSCAM, GCH1, GFAP, GIMAP7, GNB1L, LRAT, LTB4R, MBD4, MRPL37, OCRL, PDS5B, PLCE1, PLXNB3, QKI, RAI1, SLC27A4, SLC39A5, SLC61A1, TOR1B, VCPIP1
Column: 41593_2022_1161_MOESM2_ESM.xlsx-Table_S3-Unnamed_143

Genes (25): APBA2, CAMK4, DDB1, DHRS3, EIF2AK1, EXTL2, GK, GNPTAB, GRB2, KCNA2, L1CAM, MBD5, MYH10, MYO6, PDZD2, PHF6, POMT2, PROS1, PTCHD1, RASSF5, SDCBP2, SLC6A3, SLPI, TRABD, TRIM10
Column: 41593_2022_1161_MOESM2_ESM.xlsx-Table_S3-Unnamed_144

Genes (24): APBB1, ARHGAP6, ATP2B1, C20orf203, CANX, CYB561A3, DSC2, ESS2, GALC, GLB1, IFI16, ITGA3, MCPH1, MPDU1, NDP, OGA, PDZD8, PPP3R2, PRCP, SEZ6L, SLC35C1, SLC9A6, SMARCC1, TLR6
Column: 41593_2022_1161_MOESM2_ESM.xlsx-Table_S3-Unnamed_145

Genes (24): APC, ATP6V0B, ATP8B1, BHLHE40, CD38, FLNA, FMR1, GLDC, GNB5, IFT140, MDGA2, MGAT4B, PGK1, PHF12, PRKACA, PTPN11, RAD17, RGS7, RPS3A, SATB2, SDC2, SMCHD1, TRIP12, ZC3H14
Column: 41593_2022_1161_MOESM2_ESM.xlsx-Table_S3-Unnamed_146

Genes (25): AFF2, APCDD1, ARID5B, CACNB1, GLI3, HTR7, ITM2A, KBTBD13, LMCD1, MECP2, OXT, PACSIN1, PELI3, PEX1, PFKFB2, PHF20, RNF135, RRAS, RWDD4, SLC25A10, SNTG1, SNX3, TMEM268, TTC8, ZNF569
Column: 41593_2022_1161_MOESM2_ESM.xlsx-Table_S3-Unnamed_147

Genes (25): AHSA1, APH1A, CAMK2N1, CARF, CEMIP, CENATAC, GM2A, LINGO1, MEF2C, MEF2D, MFAP3L, MUC6, NDUFS8, OPRM1, PLLP, PRPF8, RBM15B, RPGRIP1L, RTN4RL1, SLC6A8, STAT2, TNPO2, VRK1, ZBTB18, ZNF362
Column: 41593_2022_1161_MOESM2_ESM.xlsx-Table_S3-Unnamed_148

Genes (24): APLF, ARID5B, CEP290, COL9A1, DNALI1, DYNC1H1, GNAS, HPS6, L1CAM, LONRF3, MBTPS1, MCOLN2, MET, NCAPH2, NKD1, NR1D2, PHC1, PINK1, SETD1B, SIGLEC1, SLC2A3, STXBP1, TNKS2, WDFY3
Column: 41593_2022_1161_MOESM2_ESM.xlsx-Table_S3-Unnamed_149

Genes (22): ADGRE3, APOA1, CD38, EIF4EBP2, GNPAT, GOLM1, HERC1, KRIT1, MDM2, MECP2, MRTFB, NHS, PTK2, RUSF1, SARNP, SLC12A6, SLC7A3, SRGAP3, STXBP3, TANK, TMX4, TRIM32
Column: 41593_2022_1161_MOESM2_ESM.xlsx-Table_S3-Unnamed_150

Genes (23): ALG11, APOA2, ARSD, CEP152, CHRNA10, DDX60L, DENND11, FKBP15, GNS, HMGB1, IL33R, ITGA6, MAOB, MCCC1, MYCT1, PTGS1, PTK2B, RAB39B, SPAG6, TIRAP, TOP1, USP34, VPS13B
Column: 41593_2022_1161_MOESM2_ESM.xlsx-Table_S3-Unnamed_151

Genes (25): ACAP3, AJAP1, AP4E1, APOA4, CACNA1C, CASP10, COA5, DYM, FBXW4, FLAD1, FRMPD4, GPC3, HERC2, LZTS3, MSR1, MX2, NEK6, NPTX1, PEX1, PEX5, PEX6, RGS10, SPAST, TNFRSF1A, TOPORS
Column: 41593_2022_1161_MOESM2_ESM.xlsx-Table_S3-Unnamed_152

Genes (22): APOB, ARG1, BBS4, CCNO, CDKL5, CRYBG3, DNMT1, ETV6, FTSJ1, GPAA1, GPI, HESX1, LRRC75A, MRNIP, MTF1, R3HDM1, SEC14L2, SRD5A3, STAT5B, TIMELESS, TRAF7, VASP
Column: 41593_2022_1161_MOESM2_ESM.xlsx-Table_S3-Unnamed_153

Genes (23): APOC1, ARAP3, DDX3X, DRD3, EEF2K, FLT3, GBP6, GNPDA1, GRAMD2A, GRIA1, H2AZ1, KIF7, LACTB, MRTFA, MTHFR, R3HDM2, RESP18, ST3GAL6, STMN4, TRMT1, TTF2, VCF1, YWHAE
Column: 41593_2022_1161_MOESM2_ESM.xlsx-Table_S3-Unnamed_154

Genes (22): ABCC12, APOC3, CMIP, CMTR2, DYNC2I1, FBXL8, GABRB3, GALNT7, GSS, IDH2, MYO16, NADK, NUP214, PAH, PLXNB3, PRMT2IP, RAP1GAP, SIPA1L3, SLC5A5, TMED1, TRAPPC2, TUBA1A
Column: 41593_2022_1161_MOESM2_ESM.xlsx-Table_S3-Unnamed_155

Genes (24): AOX1, APOE, CAMKK1, CASP9, DNASE1, FGF2, FH, GIPC1, GNPTG, IFI35, LGALS9, LHFPL1, LPAR6, MMS19, MORC4, NBEA, PQBP1, PRNP, PSMG1, RASGRP1, RNF213, SERPINI1, SMAD4, UGT2B10
Column: 41593_2022_1161_MOESM2_ESM.xlsx-Table_S3-Unnamed_156

Genes (23): APOH, C2, CACNA1A, CACNA1D, CXCR2, GUSB, HMGN1, IGF2, INPP5J, KCNU1, LRIT3, MCMBP, NSMCE3, P2RY13, PAXIP1, POMGNT1, REV3L, RPS6KA6, SGSH, TBC1D24, TYMP, USH2A, ZSCAN2
Column: 41593_2022_1161_MOESM2_ESM.xlsx-Table_S3-Unnamed_157

Genes (22): APOM, BLNK, DDB1, EIF4A3, FOXG1, HESX1, KCNJ11, MGLL, NCSTN, NDEL1, NDUFA5, NEK3, OCRL, RIMBP2, SESN1, SIN3A, SLC25A40, STAT3, TMOD1, TSHR, VAV3, ZNF423
Column: 41593_2022_1161_MOESM2_ESM.xlsx-Table_S3-Unnamed_158

Genes (24): ACOT6, ACSL4, APP, CFAP251, EI24, ELN, GUCY2C, HEXA, IFT56, IGFBP2, LRPPRC, LRRC14, MARCO, MBTPS2, MKI67, NAGPA, NF1, PSMA2, RAI1, RAP2C, RUSC1, SNX14, TOR4A, TUBB3
Column: 41593_2022_1161_MOESM2_ESM.xlsx-Table_S3-Unnamed_159

Genes (24): AFF2, APPL1, BHMT2, BRAF, CYFIP1, DPH3, GIMAP6, GLIPR1L2, HEXB, ITGB1, KANSL1L, LAIR1, NCF4, NIPBL, NT5C, NUP62, OPHN1, PLGLB1, PMM2, PYCR2, RUSC2, TREX1, UCHL5, XPO5
Column: 41593_2022_1161_MOESM2_ESM.xlsx-Table_S3-Unnamed_160

Genes (24): AATF, ALDH5A1, AQP4, ARHGAP9, COL18A1, CRACR2B, DCAF11, DCP2, GDI1, GLCE, GRIN2A, GRIN2B, HLCS, HSD17B10, KIAA0408, LENG1, MARVELD1, NLGN1, PET100, RAPGEF1, SLC25A38, TENM1, TMEM176A, ZKSCAN5
Column: 41593_2022_1161_MOESM2_ESM.xlsx-Table_S3-Unnamed_161

Genes (24): AR, COL9A2, CRISPLD1, FBXO31, GIGYF1, GRIP2, HMGCL, LIN7B, LMNTD2, MED12, MYH9, NDE1, NLGN3, PHC2, RAPGEF2, SDC1, SGSH, SRCAP, TIPRL, TXNDC17, USP9X, WDR62, ZNF311, ZNF385D
Column: 41593_2022_1161_MOESM2_ESM.xlsx-Table_S3-Unnamed_162

Genes (23): ARAP3, BBS2, CHRNA7, COASY, CYB561D1, GAL3ST4, GPI, HPD, MMRN1, NLGN4X, PIEZO1, POMGNT1, RAP1B, RAPGEF4, RBCK1, RFX5, SLC18A2, SYNGAP1, TUBA8, TWF2, ULK1, WDR54, ZNF451
Column: 41593_2022_1161_MOESM2_ESM.xlsx-Table_S3-Unnamed_163

Genes (23): ADGRG1, ARC, CCDC127, CEP128, FHOD1, FOSB, FSCN2, GUCY2D, HPRT1, JPH1, KLF15, LMO4, MR1, MSL3, NLGN4Y, PA2G4, RAPGEFL1, RCSD1, RPE65, RUNX3, SCN1A, SNRNP70, ZNF638
Column: 41593_2022_1161_MOESM2_ESM.xlsx-Table_S3-Unnamed_164

Genes (24): ADA, AREG, BSND, CDK11B, COG8, CXXC5, GGA1, IDS, KDM5B, KLRC4, LFNG, MGST1, NIPBL, NPAS2, PHLDA1, PLCG2, PMF1, RASGRF1, RASGRP3, SLC13A4, SNAPC4, WASF1, ZFYVE26, ZNF813
Column: 41593_2022_1161_MOESM2_ESM.xlsx-Table_S3-Unnamed_165

Genes (23): ABCA2, ARFGAP1, ARHGAP20, ASCC2, BEX1, CASK, CELSR2, ENTPD1, GRID2, IDUA, IGF2, INPP5E, ISG20, KIAA0319L, MRPL28, NRCAM, PARP1, PRAM1, RREB1, SLC14A1, SMG6, TMEM231, ZIC1
Column: 41593_2022_1161_MOESM2_ESM.xlsx-Table_S3-Unnamed_166

Genes (24): ACP2, ARHGAP10, ARHGAP21, ARIH2, BCL2L13, BTG1, CDH15, DEAF1, DMPK, F12, IGF1, KLF6, LANCL1, MTNR1A, NRP2, PTPN7, RNF212, SRSF12, STK11IP, TMEM214, TMEM260, TOR1AIP1, TUBG2, XK
Column: 41593_2022_1161_MOESM2_ESM.xlsx-Table_S3-Unnamed_167

Genes (23): ADCY5, ANXA3, ARHGAP15, ARHGAP23, BIRC3, CD24, CHD7, CHMP1A, FRMPD2, GOT1, IKBKG, NRXN1, OBSL1, RASAL3, RBBP5, RSU1, SCAPER, SH3GLB1, SYN2, TXNRD2, TYK2, UPF3B, ZNF418
Column: 41593_2022_1161_MOESM2_ESM.xlsx-Table_S3-Unnamed_168

Genes (23): AMY2B, ARHGAP23, ARHGAP32, ASAP2, BCORL1, CEP290, COL1A1, CUL3, FAM78A, ITGA7, MLLT6, MOG, NECAB1, NRXN2, OCRL, PPIL3, PSTPIP2, RAP2A, RNASEH2A, RNF216, SMG7, TM9SF3, WDR81
Column: 41593_2022_1161_MOESM2_ESM.xlsx-Table_S3-Unnamed_169

Genes (24): ABCB1, ADCYAP1R1, ALAS2, ANXA2, AP3B2, AP4M1, ARHGAP24, ARHGEF11, CHMP5, CLU, ELAC2, FAHD2B, GFER, HSF4, JAG1, MARS2, MPDU1, NEB, NRXN3, P3H2, SATB2, TMEM231, TTI2, ZBED5
Column: 41593_2022_1161_MOESM2_ESM.xlsx-Table_S3-Unnamed_170

Genes (22): APAF1, ARHGAP39, ARHGEF12, ATRNL1, C12orf57, C2CD2, CD4, DCX, FAM193B, FGD4, FKBP8, GLS, IL10RA, KCNJ1, MBTPS2, NSD1, PIGL, PRICKLE2, TICAM1, TRIM5, TSC2, ZNF248
Column: 41593_2022_1161_MOESM2_ESM.xlsx-Table_S3-Unnamed_171

Genes (22): ABCG2, ACRBP, AGPS, ALDH3A2, ANKFY1, ARHGAP4, ARHGEF10L, ARHGEF17, CHST1, CNN1, GRM3, IL1B, ILF2, KCNJ11, MICAL2, NTNG1, P2RX5, RAD54L2, SMARCB1, TUBB, WDR1, ZNF747
Column: 41593_2022_1161_MOESM2_ESM.xlsx-Table_S3-Unnamed_172

Genes (22): ARHGEF1, ARHGEF4, BMP1, CYFIP1, DLG4, FBXO9, HERC5, IFI44L, INPP4B, INPP5E, L1CAM, MOCS1, NR1H2, NTRK1, SCAMP2, SESN1, SLC46A1, SLIT2, SPNS2, TGFBR3, TMEM229A, UNC93B1
Column: 41593_2022_1161_MOESM2_ESM.xlsx-Table_S3-Unnamed_173

Genes (21): ANGPTL4, ARHGEF10L, ARHGEF7, ATG16L1, CACNA1D, CISD1, COG8, CPLANE1, DSC2, LAMA2, LIPC, LMX1B, NTRK3, PAX6, PBX1, SMARCE1, SOX5, TBXA2R, TNFSF13B, ZNF141, ZNF540
Column: 41593_2022_1161_MOESM2_ESM.xlsx-Table_S3-Unnamed_174

Genes (20): ARHGEF26, CACNA1E, CCPG1, CRTC1, CUX2, CXCR6, EFTUD2, EMP3, FAM78A, FLNA, HTATIP2, JMJD1C, LAMP2, MAML1, NXPH1, PNKD, RDX, RHOBTB2, SLIT3, UBE2D3
Column: 41593_2022_1161_MOESM2_ESM.xlsx-Table_S3-Unnamed_175

Genes (21): ADRA1D, AMPD3, ARHGAP44, ARHGEF3, CAPN5, CDK5R1, CIMAP1D, DDX28, GFAP, HIVEP1, HMGXB4, LARGE1, MAP3K1, NAXD, NR2F1, SSTR4, SUB1, TBXAS1, TPGS2, VAMP5, ZCCHC2
Column: 41593_2022_1161_MOESM2_ESM.xlsx-Table_S3-Unnamed_176

Genes (21): ACVR1B, ANKHD1-EIF4EBP3, ANXA6, ARHGEF2, ARHGEF6, ASH1L, CD72, CFDP1, ERGIC3, FILIP1, HRAS, KASH5, MAD2L1BP, MISP, MKS1, MTM1, OPHN1, PAFAH1B1, SMARCC1, SRPX2, TSPAN33
Column: 41593_2022_1161_MOESM2_ESM.xlsx-Table_S3-Unnamed_177

Genes (21): ARID1A, ATXN10, BAIAP2, CDH5, COG1, INTS1, KAT6B, KCNIP1, LRPPRC, MINK1, MPPED2, MSX1, OR1C1, PPL, RBFOX1, RLF, SAMSN1, SASH1, SLC45A1, TLE1, TRAPPC12
Column: 41593_2022_1161_MOESM2_ESM.xlsx-Table_S3-Unnamed_178

Genes (22): ALDH1A3, ARID1B, CCDC184, CDK5RAP2, CEP350, DNAJC3, DSTYK, GLI3, HAP1, HECTD3, KMT5B, MAN2B1, MIOS, OXTR, PPP6R1, RPL4, SASH1, SIL1, SUPV3L1, TAF12, TIFA, TSEN54
Column: 41593_2022_1161_MOESM2_ESM.xlsx-Table_S3-Unnamed_179

Genes (22): ACTG1, AKR1E2, ARL1, CALML4, CD79A, CHD3, DYNC1H1, FAM110B, GZMB, MANBA, NISCH, PAH, PJA2, PLXNA1, POMT1, PPP6R2, PRKN, PTCD3, SNX31, TBXAS1, TGFA, ZNF292
Column: 41593_2022_1161_MOESM2_ESM.xlsx-Table_S3-Unnamed_180

Genes (21): ARL14, ATP10A, ATP2A2, CALM3, CAMKK2, CD28, CHD7, CYB561, FKTN, KRABD4, MAT1A, NOL3, PCDH10, POGZ, RBBP8, SEC14L1, SLC17A5, TIMM10, UNK, UPF2, ZFX
Column: 41593_2022_1161_MOESM2_ESM.xlsx-Table_S3-Unnamed_181

Genes (21): ADO, ARMC10, CALD1, CCR1, CISH, COQ4, CRIP1, CUL4B, DRGX, EXOSC6, FIBIN, IER3IP1, KDM1A, MCCC1, MPHOSPH8, NBEA, PCDH19, PGLS, PHF8, SEC16A, WDR74
Column: 41593_2022_1161_MOESM2_ESM.xlsx-Table_S3-Unnamed_182

Genes (20): AGFG1, ARMC5, BCL11A, CLCN3, CNOT1, DCDC1, ITPRIPL2, MAP3K20, MCCC2, PACS2, PCDH9, PEX13, PUF60, RCSD1, RTTN, SCO2, SECISBP2L, TICAM1, TNF, ZEB2
Column: 41593_2022_1161_MOESM2_ESM.xlsx-Table_S3-Unnamed_183

Genes (22): ADO, AP1S2, ARMC8, ASPNAT, CBX5, CNOT4, COL25A1, IFI35, KCNQ3, LTC4S, MAP2K2, MCOLN1, NFIX, PER1, RERE, RPL5, SBF1, SMAD1, SST, TNFSF10, WAC, ZNF253
Column: 41593_2022_1161_MOESM2_ESM.xlsx-Table_S3-Unnamed_184

Genes (21): ARMC9, CNST, DTX1, ENDOD1, GIGYF2, GLI2, KATNAL2, LPAR2, MCOLN1, MED13L, MED29, MGAT2, NAPA, NUCB1, PIK3CG, PREP, RHOBTB1, SEC23B, SETD5, SLC46A1, UBE3B
Column: 41593_2022_1161_MOESM2_ESM.xlsx-Table_S3-Unnamed_185

Genes (20): ARMCX2, ASAH1, COL12A1, CORO7, CTSC, DNM1, FAM151B, FMNL2, MOGAT2, NCOR2, NDUFA12, PITX1, RAI1, RHOBTB3, SHANK1, SLC35A5, SMARCA4, THRSP, TUT1, VAMP5
Column: 41593_2022_1161_MOESM2_ESM.xlsx-Table_S3-Unnamed_186

Genes (21): ARMCX5, CC2D1A, CFH, CTNNB1, FCGR1A, FCGR3B, FOXO1, FRY, FXYD7, GAD1, MID1, MMAA, PCTP, PLN, SASH3, SH3BP2, SHANK2, SMARCA2, ULK2, ZNF365, ZSCAN29
Column: 41593_2022_1161_MOESM2_ESM.xlsx-Table_S3-Unnamed_187

Genes (21): ABCB1, ABCG1, ANOS1, C4orf50, CAMK4, CD79A, CUL5, EIF2AK2, EPS15, MANF, MLYCD, N4BP2L2, PEX14, POGZ, SHANK3, SOCS3, TECR, TGFBI, TMX2, TSC1, TSPAN5
Column: 41593_2022_1161_MOESM2_ESM.xlsx-Table_S3-Unnamed_188

Genes (22): ABCD4, ARNT, ARV1, BAG4, C6orf118, CHN2, DBR1, DUSP26, EIF2B2, HIF1A, LEF1, MOCS1, PDK3, PGAP2, PIAS4, PITX2, PON1, RPL7, SGIP1, TNXB, UCP3, WDR62
Column: 41593_2022_1161_MOESM2_ESM.xlsx-Table_S3-Unnamed_189

Genes (20): ADAMTS17, ARNT2, BCKDHA, DDR2, GBP2, HAUS8, HIC2, KCNS2, MAPT, MOCS2, PARK7, PEX5, PPP1R1B, SH2B1, SH3BP4, SOCS3, STRA6, TNC, TOM1, ZCCHC18
Column: 41593_2022_1161_MOESM2_ESM.xlsx-Table_S3-Unnamed_190

Genes (22): ADCY9, AFF3, ALDH4A1, ARPC3, AUTS2, AVP, BTN2A2, C20orf203, CC2D1A, DDX20, ERCC2, GPCPD1, MAPT, MPDU1, NETO2, PCBP1, PRKCB, SLITRK5, SPTLC1, TBC1D8B, TEX264, ZNF711
Column: 41593_2022_1161_MOESM2_ESM.xlsx-Table_S3-Unnamed_191

Genes (21): ACRV1, ARPC5, ATP6V1F, CLPP, CPA6, DEPDC7, ERCC1, EVI5L, ITGA3, KDM4C, LGALS3BP, MT-ATP6, NT5C2, PLEKHA5, PRSS12, PSD3, SLC35B4, SP110, SRGAP3, SYNPO2, ULK3
Column: 41593_2022_1161_MOESM2_ESM.xlsx-Table_S3-Unnamed_192

Genes (20): AP1B1, ARPP21, CEACAM6, CNTN4, COMP, DNAH17, FKRP, MDH2, MT-CO1, NOS1, PHLDB3, PLXNA3, PTCHD1, PYGB, SHFL, SMG1, STAT1, SURF1, TLK2, TLR10
Column: 41593_2022_1161_MOESM2_ESM.xlsx-Table_S3-Unnamed_193

Genes (22): AHCYL1, ARRB1, C1RL, DNAJB9, IGFBP4, KCNB2, LDLRAD4, MDK, MT-CO2, PEAR1, PNKP, PPME1, PRKAB1, PTEN, PTH2R, SLC19A3, SON, SSR1, STAMBP, STS, STX18, TIFA
Column: 41593_2022_1161_MOESM2_ESM.xlsx-Table_S3-Unnamed_194

Genes (22): AARS1, ARL2, ARRDC3, ASXL1, CERT1, CNDP2, CRISP3, DUS1L, FAT2, FRG1, LIMK2, MT-CO3, NSUN2, PIGL, PTGS2, SLAMF8, SLC39A6, SPARCL1, TBC1D5, TSBP1, UBN1, ZNF862
Column: 41593_2022_1161_MOESM2_ESM.xlsx-Table_S3-Unnamed_195

Genes (21): AGXT, ARRDC4, ATOX1, CERKL, DNMT1, EFCAB8, EHMT1, GMPR, HCAR3, MMP8, MRPS18B, MT-CYB, PEX16, PRR4, RAB39B, RBM4B, SLC6A8, SPEG, SREBF2, TMEM167B, ZNF546
Column: 41593_2022_1161_MOESM2_ESM.xlsx-Table_S3-Unnamed_196

Genes (20): ARX, CCNF, COL1A2, CTSA, CUEDC2, DHX8, DPM3, EHD2, EIF4EBP2, GPR42, IDUA, MRPS18B, MTHFR, MYOF, NCAN, RAI1, SMOC1, SPHKAP, STIP1, TTF2
Column: 41593_2022_1161_MOESM2_ESM.xlsx-Table_S3-Unnamed_197

Genes (22): ARFGEF2, ASAH2, CEP97, CHST1, DDC, DEFA4, EIF2B5, ENTPD5, GAN, MBTPS1, MT-ND5, PLD6, PRKX, PRMT3, PTK2, RAPGEF4, SCAF1, SLC25A1, SLC2A2, SLC4A3, TBR1, TMX2
Column: 41593_2022_1161_MOESM2_ESM.xlsx-Table_S3-Unnamed_198

Paper: PMC9630117 (part 2 of 13)
